Source: Rummagene, which extracts columns of genes from supplementary tables. Genes are given as human symbols even where the study used another organism, and not in the table's order.

Genes (9): F8, C3, F3, F7, CD1A, SLC10A4, CD4, SLC25A5, C4A
Column: Table_1.docx-0-Supplementary_Table_1_The_results_of_the_interaction_effect_test_in_the_linear_mixed_model_for_the_PSD_Ratio1_feature_set; Table_1.docx-1-Supplementary_Table_2_The_results_of_the_interaction_effect_test_in_the_linear_mixed_model_for_the_PSD_Ratio2_feature_set; Table_1.docx-2-Supplementary_Table_3_The_results_of_the_interaction_effect_test_in_the_linear_mixed_model_for_the_PSD_Ratio3_feature_set; Table_1.docx-3-Supplementary_Table_4_The_results_of_the_interaction_effect_test_in_the_linear_mixed_model_for_the_PSD_Ratio4_feature_set; Table_1.docx-4-Supplementary_Table_5_The_results_of_the_interaction_effect_test_in_the_linear_mixed_model_for_the_PSD_Ratio5_feature_set; and 8 more

Paper: PMC12864486
